Paper: PMC7388002
Gene lists read by software from the paper's tables and supplementary files (Rummagene). Names were converted to human gene symbols, whatever the organism studied; row order is not kept.

Column: BMRI2020-7806409.nxml--Gene_name
Caption: significantly among the differential proteins (AAD/AMI ratio = 4.85, AAD/Ctl ratio = 8.33) (see **Table 2**)  Differentially expressed proteins (FC>1.5 or <0.667) in AAD identified by label-free proteomicsVCLSAA1CCL14CST3IGFBP7MYOCIGFBP2HSPG2CST6OGNPFN1BASP1LRG1B2MNID1SPP2CA1SERPINA7IGHMHEATR9TFA2M
Genes (21): A2M, B2M, BASP1, CA1, CCL14, CST3, CST6, HEATR9, HSPG2, IGFBP2, IGFBP7, LRG1, MYOC, NID1, OGN, PFN1, SAA1, SERPINA7, SPP2, TF, VCL
